Paper: PMC8918477
Source: Rummagene, which extracts columns of genes from supplementary tables. Genes are given as human symbols even where the study used another organism, and not in the table's order.

Column: Table_2.xlsx-sheet-Gene
Caption: was done with the Student’s t-test (two-tailed). The employed primer sequences are presented in **Table S2**  Click here for additional data file
Genes (10): AIM2, CASP1, CHMP7, ELANE, GSDMB, GSDMC, GZMB, IL1A, IL1B, NLRP1
